Gene lists read by software from the paper's tables and supplementary files (Rummagene). Names were converted to human gene symbols, whatever the organism studied; row order is not kept.

Genes (247): DNA2, APCDD1L, LHX1, UNC5B, MPP3, UNC13D, CDK12, LITAF, AHCY, DAB1, RND2, PABPC4, CNTD1, CHPF2, SLC35F4, SCPEP1, HSD17B1, SEMA3G, SLC25A16, TMEM150C, CNTNAP1, PDRG1, GLT1D1, GPR137C, STK17B, HPCAL4, ERO1A, ZNF281, TRIM65, SNN, PARP3, DEPDC1, GHRHR, EXOC8, IFT54, PIGQ, PTPRE, DUSP15, HID1, FAM20C, PLAGL2, SLC39A10, TSPAN3, DNAH1, BSPRY, LRFN5, WDR11, AP2B1, RUFY2, NT5C1A, PLPP3, SRSF11, LRRC40, SLC7A10, SCAPER, ANKRD13C, OTOP3, HCN4, OXSR1, PEAK1, TPX2, ENOPH1, EXOC5, SLC38A12, APOA4, AFG2A, SCD5, AIF1L, NR5A1, HEYL, ASB4, APOA5, AP5M1, SNRPA1, AQP1, TIPARP, STYX, LYPLA2, OTOP2, WBP2, PSMC6, RASL10B, UNK, TMEM132C, NSMF, C8B, PLEKHH3, NEK6, PARN, RPL27, POLQ, TM9SF4, BFAR, SPRTN, WLS, REM1, NR5A2, ATP6V0A1, LMTK2, CDR2L, DYNC1I1, STXBP5L, RAB11FIP4, CDH23, LCTL, ZWILCH, HMGCL, BBS12, SLC31A1, RCN2, METTL26, POFUT1, TBC1D20, MINDY4, LACTB, HM13, CIMIP1, ACACA, TASP1, NHERF1, HCK, TUBG1, ASB1, SOX12, XKR7, MRPL38, GALK1, CUX1, TSNAX, WNK4, GRIN2C, PNPLA7, POR, CAPN15, PSTPIP1, CCR10, MLX, HNRNPH3, MFSD2A, WFIKKN1, ABHD14A, EZH1, PRKAA2, FGF2, AARSD1, PITHD1, RUNDC1, PSMC3IP, KCNAB1, NAGLU, C8A, PCBP4, ADGRD2, KIF14, ABL1, SLC15A4, SSR3, FBXL20, MYPN, TBX3, LRRC7, BUD13, MYCL, SIK3, PCSK6, PSME3, ZPR1, KLHL6, GSPT1, ISM1, EPB41L1, COASY, PLPP4, TET1, HNRNPD, VEPH1, NR6A1, AMER3, SNX29, AATF, TMEM120A, VAPB, PSMB7, RPL11, CCDC198, NAT9, SLC29A3, NEGR1, TRIM25, RPE65, TADA2A, NUDT6, PMS2, FOXL3, RHOU, CCNL1, FADS6, LRRC38, MED1, TXNDC11, LAMC3, RPL4, PTGES3L, NAA30, MMP28, VPS25, USH1G, NEO1, BCL2L1, ITGB4, CYTH3, CHSY1, RAMP2, PDK4, CDK3, GALE, ACY1, LEKR1, VAT1, TENM2, PPP1R9A, NUP214, NECTIN1, SRP68, HNRNPDL, ALAD, FOXS1, AIMP2, FUCA1, BAP1, PPT1, WDR31, ABCF2, COIL, ATOH7, CAP1, LRRK1, RAB40C, ILK, SPTLC3, EIF2AK1, RBM5, FIBCD1, GNAT1, CNR2, HERC4, TXNDC16
Column: ELE-27-0-s001.docx-3-Gene_name

Paper: PMC11686942
